Paper: PMC7266641
Gene lists read by software from the paper's tables and supplementary files (Rummagene). Names were converted to human gene symbols, whatever the organism studied; row order is not kept.

Column: elife-56991.nxml--Gene_symbol
Caption: IL1B, IL17, IL22, IL36A, IL36G, IL36RN only at the end of treatment (week 2–3) (**Table 3**)  Top 45 differentially regulated genes in dithranol-treated lesional skin at end of treatment compared to baseline from 15 patients with psoriasis (p<0.05, fold change >1.5)AADACKRT73BTCCLDN8CNTNAP3SLC46A2SLITRK6RAMP2ZDHHC11BARMIR548I2ATP6V0A4CYP2J2CNTNAP3BNEBTMEM116KRT77MIR3671KRT6AIL22DEFB103ALCE3CMMP12TNIP3SLC6A14CYP4Z2PS100A7AKRT6CHEPHL1EPGNNOS2S100A12RHCGTCN1CLDN17SPRR2CCXCL8DEFB4BSPRR2FIL36A
Genes (36): TNIP3, CNTNAP3B, TCN1, CLDN17, KRT73, LCE3C, ZDHHC11B, KRT6A, KRT77, SPRR2F, CNTNAP3, ATP6V0A4, KRT6C, IL36A, RHCG, DEFB4B, CXCL8, TMEM116, S100A12, S100A7A, CYP2J2, SLC6A14, IL22, AR, NEB, DEFB103A, BTC, SLC46A2, CLDN8, RAMP2, SLITRK6, AADAC, MMP12, EPGN, NOS2, HEPHL1

Column: elife-56991-supp1.docx-0-Gene_Symbol
Caption: Dithranol significantly diminished mRNA expression of pro-psoriatic IL-1 family members (IL36A, IL36G and IL36RN) (**Supplementary file 1**)  Top 45 upregulated genes in lesional psoriatic skin compared to non-lesional skin at baseline from 15 patients with psoriasis (p<0.05, fold change >1.5)
Genes (43): ACP7, DEFB103A, CCNE1, GJB6, HEPHL1, CD274, GJB2, IL1B, XDH, GBP6, S100A7A, LCN2, DEFB4B, SLC6A14, IL36A, ADAMDEC1, SAMD9, S100A12, CHI3L2, TMPRSS11D, SPRR2A, S100A8, CXCL10, CXCL8, CHAC1, ATP12A, KYNU, AKR1B10, LCE3A, TMPRSS4, S100A9, EPGN, LCE3E, DEFB4A, PLA2G4D, IGFL1, SPRR2F, KRT16, TNIP3, RHCG, TCN1, GDA, RGS1

Column: elife-56991-supp2.docx-0-Unnamed_0
Caption: time point examined at the end of dithranol treatment (week 2–3) (r = 0.8859) (**Supplementary file 2**)  Verification of microarray results of dithranol-treated skin samples of psoriasis patients with Nanostring analysis (nCounter GX Custom codeset) of 80 target genes and four reference genes.FC, fold change
Genes (84): CLEC2A, SEMA7A, KRT73, RGS1, TUBB, EPGN, FLG2, CD274, SLC46A2, S100A7A, CXCL17, CD1B, AADAC, IL22RA2, IVL, ELMOD1, SERPINB12, PPBP, PI3, SERPINB1, IFNG, IRF8, RPL13A, GJB6, CASP14, IL36A, ELAPOR1, BCL2A1, CXCL5, TCN1, NOS2, SPRR2F, PSORS1C2, IL26, IRAK2, IL36G, LCE2D, CD207, GUSB, DEFB4A, SEMA3E, CLDN8, LCE1C, IL17A, S100A12, BTC, TNFRSF12A, LCE3E, TREM1, KRT17, SPRR2D, SERPINB9, S100A8, CCL21, S100A9, DEFB103A, AIM2, RPTN, FLG, DSG2, CD1E, CXCL13, LCE3C, IL20, KRT16, HRNR, CXCL10, NEB, IL1B, CCR4, DSC2, IL22, CXCL8, TGM1, TNIP3, CCL20, LCE1A, SLC6A14, PRKCQ, KRT6A, YWHAZ, IL36RN, CCL22, KRT2
